Gene lists read by software from the paper's tables and supplementary files (Rummagene). Names were converted to human gene symbols, whatever the organism studied; row order is not kept.

Genes (5): TBXT GC CTSG ALYREF TG
Column: 41467_2020_20728_MOESM6_ESM.xlsx-Sheet1-Unnamed_2
Caption: Supplementary Dataset 3

Paper: PMC7810690
